Paper: PMC10969076
Gene lists read by software from the paper's tables and supplementary files (Rummagene). Names were converted to human gene symbols, whatever the organism studied; row order is not kept.

Column: cancers-16-01170.nxml-Table_3-50_Samples
Genes (5): ACSL5, ACSL4, ACSL3, ACSL6, ACSL1
